Source: Rummagene, which extracts columns of genes from supplementary tables. Genes are given as human symbols even where the study used another organism, and not in the table's order.

Genes (73): PKHD1, CELF4, RABGAP1L, KLHL29, GRIN2A, AGAP1, ST8SIA4, MRAS, ALG10, EFR3B, PTBP2, PRIM2, HELZ2, ZSCAN9, HS3ST5, TRPM3, CDH2, CHD2, KCNH8, GKAP1, FOXG1, PRRC2C, KSR2, ZHX3, CACNG2, FANCL, FIGN, VRK2, FAM120B, SLC4A10, TMEM108, NOL4, COG5, TCAIM, EFNA5, HCRTR1, PAM, KCTD16, ALG10B, STK32A, NKAIN2, PNOC, PATJ, TMEM161B, RWDD3, ACACA, PREPL, CPEB1, FOCAD, ZBTB5, PRKCA, TLR4, TERF2, ZMYND8, GBE1, HCRTR2, CADPS, FRMD4A, CADM2, SNAP91, NALF1, CETN3, METTL15, SHISA4, SCAF8, NRXN3, ECE2, NPIPB6, PNPLA1, STK39, RERE, BTBD9, BAIAP2
Column: 41467_2020_20585_MOESM9_ESM.xlsx-Sheet1-Unnamed_2; 41467_2020_20585_MOESM7_ESM.xlsx-Sheet1-Unnamed_2; 41467_2020_20585_MOESM6_ESM.xlsx-Sheet1-Unnamed_2; 41467_2020_20585_MOESM8_ESM.xlsx-Sheet1-Unnamed_2; 41467_2020_20585_MOESM10_ESM.xlsx-Sheet1-Unnamed_1; and 1 more
Caption: with effect estimates for accelerometer-derived daytime inactivity duration19 from 7-day wrist accelerometry obtained in 8**5**  Supplementary Data 5

Paper: PMC7876146
